Source: Rummagene, which extracts columns of genes from supplementary tables. Genes are given as human symbols even where the study used another organism, and not in the table's order.

Genes (10): KRT14 CLDN1 GAPDH VIL1 OCLN NEDD4 WWP1 ACTB KRT5 KRT18
Column: main.pdf-2-GENE

Paper: PMC10168192
